Paper: PMC3919784
Gene lists read by software from the paper's tables and supplementary files (Rummagene). Names were converted to human gene symbols, whatever the organism studied; row order is not kept.

Column: pone.0088401.s003.pdf-0-Unnamed_2
Caption: the cell lines into appropriate luminal and basal-like clusters in all but two cases (**Fig. S3**)  Hierarchical clustering of 24 breast cancer cell line samples with known molecular subtypes. Black = basal-like, Red = Luminal (scale: −5 to 5 −ΔCt).(PDF)  Click here for additional data file
Genes (71): ARAF, TGFB2, AXL, ERBB3, CD68, FGFR1, EGFR, CCNE2, TGFBR2, MMP11, MET, GRB7, MYBL2, MKI67, VIM, UBC, AKT1S1, EFNA1, IRS2, FOSL1, MAP2K2, SNAI2, RET, MAPK1, PIK3CA, BUB1, TUBB2A, PAK1, PGR, FGFR3, SFRP1, ZEB2, CCNG2, CTSV, PHLDA1, MAPK3, MAP2K1, MTOR, IGF1R, BCL2, CCND1, LYN, GPNMB, XBP1, CDC25A, AURKA, BAG1, SCUBE2, SNAI1, CDKN1B, ERBB2, PIK3R1, CDKN1C, RPS6KB1, CLDN1, FOXA1, PTEN, RPS6KB2, FGFR2, PIP4P1, TSC2, TWIST1, KRT19, TCF3, PIK3CB, BRCA2, LOXL2, CCNB1, ETS1, CDH1, VAV3

Column: pone.0088401.s006.xlsx-Additional_file_2-Breast_Cancer_Gene_subtype_specific_or_prognostic
Caption: FFPE tissue and allows for the simultaneous analysis of 90 genes (Figure 3A and **Table S2**)  Breast cancer gene expression assay content.(XLSX)  Click here for additional data file
Genes (28): MMP11, ESR1, TFF1, SCUBE2, MYBL2, EFNA1, ETS1, CD68, PGR, MAML2, CDH1, FOXA1, BCL2, GATA3, XBP1, LOXL2, BIRC5, BAG1, AXL, AURKA, SFRP1, CAV1, GRB7, BRCA2, CTSV, KRT19, CLDN1, PAK1

Column: pone.0088401.s006.xlsx-Additional_file_2-PI3K_mTOR_Pathway
Caption: FFPE tissue and allows for the simultaneous analysis of 90 genes (Figure 3A and **Table S2**)  Breast cancer gene expression assay content.(XLSX)  Click here for additional data file
Genes (32): VAV3, TUBB2A, MTOR, CDK1, CCNE2, BRCA1, PIK3IP1, AKT1S1, CDC25A, KREMEN2, PDK1, EIF4EBP1, AKT1, RPS6KB2, GPNMB, PTEN, FGFR3, RPS6, ARAF, BMF, PHLDA1, TGFB2, IRS1, TSC2, RPS6KB1, IGFBP2, PIK3CB, IRS2, STMN1, PIK3R1, PIK3CA, TTL

Column: pone.0088401.s006.xlsx-Additional_file_2-EMT_Mesenchymal
Caption: FFPE tissue and allows for the simultaneous analysis of 90 genes (Figure 3A and **Table S2**)  Breast cancer gene expression assay content.(XLSX)  Click here for additional data file
Genes (8): ZEB1, TCF3, TGFBR2, TWIST1, ZEB2, VIM, SNAI2, SNAI1

Column: pone.0088401.s006.xlsx-Additional_file_2-Proliferation
Caption: FFPE tissue and allows for the simultaneous analysis of 90 genes (Figure 3A and **Table S2**)  Breast cancer gene expression assay content.(XLSX)  Click here for additional data file
Genes (7): CDKN1B, MKI67, CDKN1C, CCNB1, CCND1, CCNG2, BUB1

Column: pone.0088401.s006.xlsx-Additional_file_2-Receptor_Tyrosine_Kinase
Caption: FFPE tissue and allows for the simultaneous analysis of 90 genes (Figure 3A and **Table S2**)  Breast cancer gene expression assay content.(XLSX)  Click here for additional data file
Genes (9): FGFR2, RET, FGFR1, IGF1R, MET, EGFR, ERBB3, LYN, ERBB2

Column: pone.0088401.s006.xlsx-Additional_file_2-MAPK_Pathway
Caption: FFPE tissue and allows for the simultaneous analysis of 90 genes (Figure 3A and **Table S2**)  Breast cancer gene expression assay content.(XLSX)  Click here for additional data file
Genes (6): MAP2K1, FOSL1, MAPK3, SPRY2, MAP2K2, MAPK1

Column: pone.0088401.s006.xlsx-Additional_file_2-Reference_Genes
Caption: FFPE tissue and allows for the simultaneous analysis of 90 genes (Figure 3A and **Table S2**)  Breast cancer gene expression assay content.(XLSX)  Click here for additional data file
Genes (6): UBC, PIP4P1, SP2, PPIA, SDHA, VPS33B
